Paper: PMC8748974
Gene lists read by software from the paper's tables and supplementary files (Rummagene). Names were converted to human gene symbols, whatever the organism studied; row order is not kept.

Column: 41389_2021_377_MOESM2_ESM.xlsx-shCCND3-DEG_1_5_fold-Gene_Symbol
Caption: transcriptome level in three B-ALL cell lines of different subtypes using RNA-sequencing (Supplementary Table **S1**)  Supplementary Table S1
Genes (470): SRSF10 FAM111A DEK CEP152 NUCKS1 BIRC5 ZGRF1 NUF2 LIN9 ARHGAP11A RCCD1 HIRIP3 DPH1 BUB3 ZWINT RUMY1 SKA1 C5orf34 PCLAF CENPN CEP55 AURKB ZNF367 SPC24 TADA2A NUDT21 DNA2 PHYKPL WDR90 ORC6 PSIP1 NIPSNAP1 SKA2 H2AZ1 PRIM2 TYMS ARL8A ARHGAP19 TNPO1 GM2A CDC45 RBBP8 RAD51 ZNF93 HNRNPA3 SPCS2 PHF13 RENBP CDKN3 HAUS3 HSD17B10 CDCA7 ERLIN1 LIN54 NSD2 HJURP MKI67 RUMY4 NEDD1 SPTSSA RFWD3 SKP2 MMD PLK1 TIPE2 BUB1B MASTL CKAP2 E2F2 HCFC1 PDS5B KNTC1 FAM111B FKBP5 DGCR8 GTSE1 BUB1 CIP2A PRC1 RNASEH2B RBL1 RAB3A MVP BARD1 TUBB4B CRKL ZDHHC20 EZH2 NUDT19 SRSF1 IGF2BP3 RRM2 NUP85 WDR62 POLA2 LIG1 CENPK GINS1 MCM3 TTK PPP3CC CENPL HMGB3 NEMP1 CENPA CFAP68 TACC3 TIMM21 NCAPG2 KIF4A CLIC4 NUSAP1 SLBP KIF22 CHTF18 UBR7 ANP32E RNASEH2A NCDN KIF11 TEDC2 SVIP C2orf69 JPT2 TMEM106C ARL6IP6 GRAMD1A TAF9B SHCBP1 TMEM150A CIT TPX2 TICRR TIPIN ZNF579 NET1 CCSAP RUSC1 LRR1 CBX5 SPI1 MXD4 FBXO5 TMEM101 IFI30 ESPL1 RIF1 USP1 TROAP NR2C2 DTL GABARAPL2 AUNIP E2F7 DNMT1 MTFR2 TRAPPC6A ZNF273 PKMYT1 CENPE FANCD2 HAUS5 TIMELESS ZNF184 E2F1 PHIP DCK MAP2K3 ACTL6A BRIP1 MND1 AKT1S1 ZNF581 MEMO1 SACK1D NUP50 PABIR2 RBBP7 CASP8AP2 MAN2B1 GATD3 CCDC34 CASP2 PIMREG PCNA ALKBH7 POLD1 RAD54L DSN1 HNRNPR NUP54 NEK2 ORAI3 AURKA ZCRB1 SMC2 PAXIP1 TPGS1 RMI2 PORCN CDCA4 SPC25 CKAP5 FANCG NAGLU ABHD3 RUMY3 TBC1D17 SART3 STMN1 RBM38 ATP6V1F HAT1 CD68 CDK2 TAF5 BRCA1 NAA16 GOLT1B HAUS8 TOLLIP PSMC3IP MCM6 CBX2 ECT2 DHFR POC1A DONSON KNL1 DNAJC9 GNB4 TMEM134 RAD1 DLGAP5 MYO19 NUP160 ATAD2 ATP6V0D1 CEP72 CHEK1 NUP58 ICMT NCAPD2 RFTN1 SLC30A9 H3-3B RRM1 HMGB2 MAD2L1 CTDSPL2 RFC1 LAPTM4A KIF15 RAD51AP1 RACGAP1 PRDX3 CBFB NR1H2 CCNE2 POLD3 DDX11 EEF2 SUZ12 EME1 SRGAP2 POLQ HACD2 GON7 TUBG1 QSOX1 HMMR VMA21 RFC5 LIMK2 HS2ST1 CCNA2 CDC25B WEE1 HASPIN WDR76 POLE2 TEDC1 WDHD1 CCNB1 CEP120 ATAD5 RMI1 CENPH CPAP GFPT1 PRIM1 STIL CKS1B SGO2 SNX15 SLC20A1 CCNB2 SREK1IP1 ASPM SPAG5 GPD2 CDC7 DCLRE1B ING1 TMPO RFC4 UBQLN1 HROB EPB41L2 IFT25 XRCC2 POLE SUV39H2 STAG1 HAUS1 INO80B PIDD1 PRR5 CDCA5 NEK7 CDC25A SMC1A RUMY2 TPRG1L FANCA CDK8 CCNF BLCAP TM7SF2 CHAF1B MRE11 HP1BP3 DEPDC1 ZNF138 NECAB3 BLM ASF1B FEN1 MCM5 NCAPH2 LMNB1 MCM7 NPAT SKA3 KIF23 MELK TUBGCP3 LIMS1 ZCCHC8 ORC1 CENPW TST HELLS DYNLRB1 USP37 PLK4 MCM8 POLA1 EEIG2 CLSPN NUP205 STT3B NDC80 MCM2 JADE1 BUD13 LRRCC1 CENPM FANCI CKAP2L ADPRM NASP CEP43 CENPQ STK26 SMC4 SASS6 MCM10 E2F8 SUV39H1 C21orf58 XRCC3 ABHD14B PCNT MMS22L CDCA8 PRR11 FOXM1 ROCK1 SIDT2 PLA2G15 CDC6 KNSTRN ATP13A3 SENP1 CCND3 IPO8 NEIL3 CENPU PLTP GINS2 CDCA3 RPL12 KIFC1 THOC1 IQGAP3 CENPO BTK KIF2C KIF18A DUT LPGAT1 SGO1 HMGB1 PIF1 DENND6A SPDL1 TWF1 TRAIP KIF18B NCOA6 NCAPG DALRD3 PDE12 KIF20A EXO1 TK1 TOP2A MIS18BP1 IPO9 SAE1 MLH1 TOPBP1 PXMP2 CHAF1A INCENP NCAPH CDK1 PIP5K1C CENPF NUP107 KIF20B NCAPD3 TUBA1B TOM1 NTAN1 PHF10 ZWILCH MCMBP DDIAS ANLN UBE2F OIP5 GEN1 ALYREF DPYSL2 HAUS6 MPG NRF1 ABCD1 CCP110 TRPM2 KIF14 SMIM29 MYBL2 BNIP2 SHMT1 CASP6 GMNN DLGAP4

Column: 41389_2021_377_MOESM2_ESM.xlsx-Palbociclib-DEG_1_5_fold-Gene_Symbol
Caption: transcriptome level in three B-ALL cell lines of different subtypes using RNA-sequencing (Supplementary Table **S1**)  Supplementary Table S1
Genes (1230): NASP DPP3 PPP2R1B C1orf50 CIPC STAG1 SHFL TIGAR SRSF4 MZT1 ANO6 CARS1 AMOTL1 SLC38A12 MCM10 ASS1 NCAPH SIDT2 DPP7 PPM1G EZH2 UBTD1 TPP1 DDX39A STMN1 FEN1 PBK SNRNP48 CLIC4 TTI1 HLTF DSCC1 HAT1 ARHGAP4 RRBP1 RUMY1 CPTP MCM4 CDC27 CENPE EFEMP1 MPG POLR2L MBNL3 DEPDC1 C1orf198 HNRNPH3 TOPBP1 MKNK2 PSKH1 ITGB3BP TPGS1 IPO9 CDK5RAP2 SCMH1 KHDRBS1 C1orf122 MSL3 HERC4 STAG2 CDCA7 CHEK2 TSC2 SMC3 LIMS1 PRPS1 EME1 C3orf62 PGGHG HASPIN SPRED2 ZNF394 C5orf34 SET LIN9 APRT ZNG1A RTKN USP12 MTMR14 CFDP1 CENPQ CFAP68 SCML4 CYBA PAXIP1 ATXN2L GCLM ESCO2 ABCD1 HELLS SCAMP5 RPA3 CEP120 FAF1 HMGB1 GUK1 TUBE1 PITPNA NCSTN RPL22L1 CTSO NUSAP1 MAN1B1 PIP5K1C HLA-DRB1 GRN MAPK8IP3 NAB1 HMGB3 UTP18 SLF1 TRPM2 SLC6A9 ORC6 NEK8 ANP32A CARHSP1 GJC1 FAHD1 BTK HNRNPUL2 GNB5 LRRC42 HOMEZ SAC3D1 KIF4A ARHGAP11A ANAPC2 SLC10A3 SLBP PLK4 TROAP SELENOO MYBL2 AK1 CBX6 ATP6AP1 ZNF296 FN3KRP CNOT6L SMC4 PXK HMBS ZNHIT1 HIRIP3 POLR1C MAN2B2 PI4K2B EPB41L2 ACAP3 INCENP RNASEH2A HYAL2 DESI1 SPAG5 ECT2 TYMS HNRNPR CDK2 ATP1A1 GINS2 CSNK1D MITD1 RUMY3 GNPTAB CASP8AP2 CCNB1 NUP54 CCPG1 ING2 RAB5B S100PBP ZCRB1 RPS18 PRKAR1B IVD ASPM NUDT1 TOP3A FKBP5 BLTP3A SNRPA1 MTHFD1L SOAT1 C2orf69 GNB4 TRAIP WDR76 SLC35C1 PORCN ABHD14A LEMD2 ABI2 PHF5A CTNNAL1 BRIX1 RAD23B ABCC5 SH3BP2 CCDC117 RABEP2 TEX30 FCRLA TCOF1 AKT1S1 BORA C17orf58 INPP5D LRRCC1 ZWINT KMT5C ZBTB48 HAX1 CLSPN IGLL1 FAM222B BLCAP SSR4 DGCR2 SRSF8 EIF2S2 RANBP1 PIGU HNRNPD KLHL18 CDKN2AIP DCLRE1B FBXL17 HNRNPA2B1 TACC3 AURKA XPOT PGRMC1 KPNB1 QSER1 CIP2A IDH2 E2F1 PARP16 NCAPH2 NUDT21 SH3BGRL GINS3 CDK1 TMEM9B PPP4R3A PSMG2 TOLLIP ACOX1 ZKSCAN1 KNL1 WRAP53 MZB1 UPF3B PCK2 GMPS TCF25 MTFR1L NCAPG FAM107B DDIT3 PRIM1 SMC1A PCMT1 CCDC97 CDC7 RAD1 UROS ANP32B MCM8 TCTA KHSRP SNRPA PIGL IDUA NSMCE4A BBS1 USP37 ABAT RPL27 SAP30 IRF9 RBBP8 PSAP H2BC12 NUP160 CCS USP28 C9orf85 RFXAP ESPL1 RPL29 CD19 TRAF2 PSAT1 AUNIP FRMD8 LSM4 NUP58 POLD3 HAUS1 RAD9A C18orf54 ENO2 DNASE2 PRC1 WEE1 MACROD1 TRMT1 PCGF6 LZTR1 CEP55 STK3 ADAT2 SUV39H2 SLC38A2 RABL3 CEBPG SP1 CHCHD7 PATZ1 WDFY4 ECHS1 ACSF2 PBXIP1 TMEM97 SGO2 CDC25C LRP11 RPL34 NUP85 TCHP YWHAH S100A16 SPHK2 POLD1 LOC102724594 ATPAF2 USP13 POGLUT1 TUBGCP3 PKMYT1 PPIL3 IMPA2 CFAP410 FAM111A HERC3 KCTD9 GTSE1 POLE CDC45 BUD13 HAUS6 HERC5 PPM1D ACAA1 ADI1 DARS1 CAPN3 BNIP1 RNF169 ZNF513 DOT1L PTK2B RPA1 PARP3 FANCG TCERG1 PCLAF RPS29 DCK GM2A FOXM1 SMCHD1 ACAD8 CEP57 NR2C2AP MAN2B1 MR1 MAD2L2 TRAPPC6A PIF1 ATRX CCDC85B METTL4 SHMT1 YPEL1 RFC1 ZDHHC8 MCMBP NADSYN1 MOB3C FOXN2 CNTRL BTG2 TXNIP UBE2C SESN2 MRPS25 E2F8 NSD2 ATXN7L2 SLC39A13 RFC2 DDX49 ZNF367 DNAJC12 MAP3K20 HROB GUSB TAF13 MTHFD2 FADS1 CACYBP CCSAP PARP2 TUBGCP4 MPHOSPH9 CENPN USP7 THAP5 PSMG1 SPI1 PACSIN3 SLC35E2B RPL27A COPS3 RNF213 GPSM2 ICAM1 NRF1 IVNS1ABP S1PR4 NEMP1 LDB1 DNAJC30 KRI1 ERLIN1 DDIAS SMC2 TXNDC12 HDAC10 TMEM150A SNX29 YBEY TMEM107 PCIF1 KIF18A KIF22 MAP2K3 MARCKSL1 SVIP ZWILCH TIMM10B RPL13A DDB2 SLC27A4 LONP1 SSRP1 PUSL1 PIMREG MEX3D FANCE TMEM250 PTPRE TTLL4 SIMC1 TMPO ATAD2 NET1 TBC1D15 DLGAP4 MIS18A SPC24 CCDC9 KIF18B TP53I3 RPS4X PMAIP1 NEK2 PCNP SLC37A4 SLC75A1 TOR3A NUDT15 ADD3 RBM38 PABIR2 SF3A2 IARS1 AEN MRE11 DCAF6 SPNS3 TRPV2 CHAC2 LBR CCNB2 CTDSPL2 CKAP2 PRPSAP1 PARP12 PPP6R2 CDH24 SNW1 SMIM29 SLF2 REV1 CEP192 RHNO1 ATF4 GINS1 RENBP LMAN2L MCM7 MMS22L TUBB4B AKAP13 B4GALT7 BLOC1S4 PHF23 KIF14 KIF20B SIVA1 MTHFD1 TMEM106C HPS3 UTP3 DLGAP5 KNTC1 RALY LRRC40 ACTMAP MFSD12 MRPL11 ATOSB NDUFB2 TRABD CBFB SLC12A9 MAPK6 TMEM80 HNRNPA3 PDS5A PLXNA3 FH DOCK2 PCMTD2 HNRNPA1 NCAPD2 SLC20A1 SRSF3 ZC3H12D POC1B CHPF2 TMEM268 SUZ12 CKAP5 TBC1D22A UHRF1 RUSC1 CITED2 EED MLH1 SLC3A2 LPAR2 IPO11 OST4 NUCKS1 RWDD2B BUB1 VPS13B DERA RAB27A EMC9 HCFC1 OTULIN DEK STIL SASS6 ACTL6A MEA1 CDC37 HERPUD1 MANEA MKI67 IQCB1 RPL37 HNRNPF DDX19B COMMD6 HEXD POLH ABHD6 NBDY TSLIG3A FRG1 TAF1A CSE1L ATP6V0D1 RNF168 CENPF HADH USP1 CES2 RRM1 SUPT16H PMM1 CENPW MELK APOL2 IPO5 HCST TUSC2 ORAI3 SP3 CDT1 RDX RMI1 LIN54 TNFRSF13C ASF1B RCCD1 NUP107 EEF1E1 SAP130 COX14 TAF5 NUP210 ARFIP2 PRKD3 ZNFX1 ATP13A1 IGF2R RAB3A ATP6V1F LIPA SNRPD1 GALT FIS1 KIF23 CCDC59 C4orf46 BLM CYB5D1 TK1 PHGDH CBX5 BRIP1 E2F2 ALYREF GOT1 CDC25A AURKB NECAP2 TRAPPC14 ZGRF1 ACOT7 NUP205 GNPTG GIPC1 SPRYD4 MICU1 RUMY4 HMMR PHF10 RAB40B HAUS7 RAD51 DAZAP1 PRAG1 H2AX TMEM63B EAF2 PHF13 CHAF1A KIF15 SKA1 MOV10 PIDD1 CCDC61 SLC29A1 ATG2A ARHGEF39 H2AZ1 HPS1 PAXX DHFR YIPF1 VPS29 SRM HMGXB4 CCDC14 EIF2B3 MASTL KIF20A SGO1 BUB3 MARVELD1 DEPDC1B CTNS NUF2 TMEM43 PARPBP MAP3K11 TIMM8B RAD18 TUBA1B NUP35 BAG1 PSMC3 PRIM2 RACGAP1 DSN1 GPSM1 POLE2 RIF1 HNRNPAB RRM2 CTCF PNN RHEBL1 PHF2 ELF2 RAD51AP1 RIPK1 CYB5R1 RMI2 GMNN MSH6 ITPRIPL1 RNF11 MCM6 HDGFL3 LMNB2 HAUS4 TMEM102 BUB1B CCNA2 NUP50 PLSCR3 MIS18BP1 RCC1 RAD23A TIPIN UBR7 PGAP3 CHAC1 EXOC7 LIMD2 MTFR2 SLC25A22 PTGES2 POLR3H KIF2A SLC2A4RG SKA3 ZW10 GABPB1 MND1 CHTF18 PRR11 UQCR11 TPRKB CCDC34 EZR BPHL DNAJC9 NCAPG2 RBMX OSBPL7 SNAPC4 ZC3HAV1 PYM1 TPX2 DPYSL2 SLC1A5 LMNB1 DNA2 ACTR3B ORC3 MYO19 TRADD HNRNPDL CPAP ALDH4A1 BIRC5 WDR62 TEN1 ANP32E CETN2 FUBP1 PAQR4 B4GALT2 CCNF TPRG1L RSRP1 BTG3 INKA1 CDCA5 ATP13A2 RFWD3 PTRHD1 HPRT1 XXYLT1 NAGPA POLA2 GALE ZCCHC8 KIF5B MYD88 CCT5 GTF3C5 CALCOCO1 TM9SF2 RFC4 SAAL1 ACSF3 DUSP12 ARF6 JADE1 OIP5 MRPS12 UBE2T CDCA8 CENPO CENPA ENOPH1 TENT4A CALCOCO2 VEGFA HNRNPUL1 MCM3 UBE2F NUDT16L1 ATF3 DUT USP39 PPP1R16B SP2 MCM2 RPL37A GAA NAA16 STAT6 H2AC6 BLVRB GALNS PKP4 CCNE2 CIT NDC1 SP140L TEDC1 KCTD5 NDE1 PSRC1 DARS2 RAB28 PRPS2 RFC5 TSPAN31 FANCA THOC1 YEATS4 TSC22D1 HM13 UHRF2 BLOC1S5 STRN SELENOW PHF3 ISG15 ARL6IP6 RPL31 TANGO2 CCNG1 PHYKPL PTTG1 EXOSC8 RNF43 ARHGAP21 RAB3GAP1 MCM5 FBXO5 SHMT2 MAP1A ZDHHC13 ATP6V0E1 PNPO FOXJ2 CBX2 SDHAF2 ECI1 FAM13B CENPM XRCC2 CEP152 MAP3K4 UBA2 LRR1 KAT8 TRIP10 NUP153 U2SURP BATF3 ZDHHC20 YIF1A APOBEC3B CENPX ZFTA CNPY2 BCL2L12 GMIP ALG1 SWAP70 DDX46 ARID5A NDC80 TIMELESS HMGB2 DTYMK CDC6 GEMIN2 C19orf47 GFPT1 HMGN2 CCDC50 COQ2 CCDC167 HP1BP3 GRINA MFSD1 CDC20 HAUS8 CPT1B ARID3A ARRB1 EDEM1 TBC1D13 TRAPPC2L RSRC2 TOB2 TAPBPL IFI30 YARS1 TPGS2 PIK3R2 NCAPD3 FANCI NAT9 TMEM209 ADAM9 RBL1 YPEL5 POC1A WDR81 TBP HAUS5 SRGAP2 NEIL3 OSER1 ZBTB2 WDR73 DDX11 SRSF7 TUBA1C KIF21B HAUS2 KNSTRN ETFRF1 PRKRA NCDN AAAS DNMT1 IPO4 TMX4 HMOX2 GEN1 ZNF273 KIF11 FBXL5 NEDD1 WDR90 ZNF276 TST CHEK1 RPS12 THTPA SLC35A2 SPDL1 NUP37 GPT2 SRSF10 PHF19 C21orf58 RBBP7 RUMY2 CCP110 TAF15 FANCD2 DNAJB2 JDP2 AARS1 DESI2 PDE1B XRCC4 GATD3 TM7SF2 SAE1 GPRIN1 XRCC3 SUV39H1 IFT20 TRIB3 SYNGR2 GLS CDKN3 THOC3 NECAB3 POLA1 CCDC106 ZSWIM8 SMS SENP1 KDM4B C14orf93 C9orf40 CCDC82 MRPS21 MAGOHB RALGDS CLCN6 PITRM1 TAF6 COX8A PIH1D1 VGLL4 NTAN1 DIAPH3 ESD KIFC1 DHRS13 NUP155 PXMP2 TEDC2 ACYP1 ARLN GTPBP1 NTAQ1 RECQL4 MTFP1 SKA2 BTG1 PSIP1 GINS4 VRK1 ZNF138 PAICS RABL2B TTF2 NAA50 SH3BGRL3 ACD NFYB RNF138 CHURC1 TRIP13 LIMK2 MTHFR RNF26 SORBS3 PDCD11 LPGAT1 TREX1 BRCA1 CENPH ETAA1 SHCBP1 ARHGAP19 POLQ CD53 VMA22 IQGAP3 RABAC1 SNRPB RTN3 DNAJC1 AP5S1 PHIP DGLUCY PDS5B ANLN PMPCA JUND MTBP CENPU CTSA PCNA MBLAC2 G2E3 CENPL ASB13 IPO13 HEXIM1 AGBL5 CDC42EP2 PARP10 EXO1 CDCA4 IFT25 LAMTOR1 MVP CAND1 CRELD2 DHPS RANBP9 FASTK NAA15 TAGLN2 CKAP2L CHAF1B RPS28 LIG1 DHX15 PLTP FAM111B HYAL3 RASA2 KMT5A SACK1D DYNLT2B CKS1B JAK3 SLC27A1 SMARCB1 MAD2L1 CXXC5 NUP43 SERTAD3 FBXO9 CIITA RFC3 ABHD3 KIF2C DTL EIF4G3 HMGN3 MIS12 PLK1 BLMH HMGN5 EXOSC9 UBFD1 TBC1D17 ALDH16A1 ORC1 CDCA3 EXOSC2 TBC1D9B CENPK PARP15 VEZF1 SNRPG ACADSB RNASEH2B PCM1 QSOX1 CEBPB RAD21 SLC18B1 HPF1 RNF146 WDHD1 HJURP COA1 TCEAL1 RBM14 CRTC1 PNRC1 MXD4 SKP2 CCDC77 SRSF1 PPP1R15B BARD1 MYLIP CEP68 TUBG1 TICRR CD74 LRSAM1 MIB2 AKIRIN1 SLC7A1 PATL1 ATAD5 SPG7 GYS1 CDC25B DONSON SLC25A20 PDIK1L ATP5F1E GTF2IRD1 PM20D2 SMTN C2CD5 SLC35B2 TOP2A AKIP1 EEF1AKMT4 MRPL39 RAD54L KPNA2 TTK GGH ETS1 PAQR3 SPC25 CLCN7 EXOSC10 ZNF93 EPB41 NR1D1 TAF9B BECN1 KIAA0040 SLC38A7
